Paper: PMC13060215
Gene lists read by software from the paper's tables and supplementary files (Rummagene). Names were converted to human gene symbols, whatever the organism studied; row order is not kept.

Column: media-1.xlsx-Table_14-Final-gene
Genes (584): RALGAPA2, PITPNA, BANK1, RIMBP2, RYR3, CDH2, INSIG2, RINL, SDC2, EXOC4, GPC6, TBC1D20, KCNH6, BBC3, CARM1, UBASH3A, TSHZ2, ROS1, FNDC3B, ZFHX3, BBIP1, ABTB2, IGF1R, TRPC5, ROBO1, CYP2B6, RBCK1, DAB1, IGFBP5, SPATA4, NEBL, LRIG2, BCKDHB, ARGLU1, HKDC1, PPP1R12A, ATXN10, HADH, DPYSL2, LGALS4, ENTPD1, GRM8, PMS1, DEFB132, SLC14A2, KCNC1, NFE2L2, HSPB1, VAPB, SPATS2L, ASTN2, UPP2, KAZN, KDM7A, XKR6, FAM13A, ETV5, COLGALT2, INCA1, CDKAL1, TGFBI, TBC1D5, LDAF1, SUCLA2, LRRC17, DNAJA1, DLG3, MRPS27, ABCB1, CAMTA2, UNC5B, LARP6, POLH, FGGY, MAP3K20, CPE, NR3C1, MYOZ2, USP34, CNOT6L, JARID2, PABPC1, IFRD1, RERE, CATSPERD, PRKG1, HAVCR2, SYBU, ZNF680, GPR137B, SH3BP4, LSMEM1, TAS2R41, ZC3H3, LSAMP, NFE2L1, ABCC4, APLP2, MFSD6, CDK5RAP2, XYLT1, SASH1, COPZ2, GSE1, VCAN, ZBTB38, GADD45A, GCK, RFX3, STAT4, PDE4D, EXOC2, SLC7A11, CA10, TET3, PCCA, ALDH1L2, LCA5L, UPB1, CPNE4, DPP6, AK5, BCL2L13, MAPRE2, PAM, DNAH3, PIAS1, CCDC178, MYCBP2, RAPGEF4, A1CF, OTUD3, PHACTR2, ASCC3, DYM, NRG1, HRG, ATP9A, NCALD, MINDY2, IGL, AKAIN1, LSM3, SPHKAP, NAV2, AMACR, DNAH11, RIMS2, FAM180A, FUCA2, CLINT1, CKAP4, SYN2, TMOD3, SLC44A1, MYO18B, SLMAP, DNAJC12, YWHAG, RIOX2, SYTL3, NALCN, LIMS1, RAB43, CTBP2, RAB1A, CCDC57, DDC, TMEM212, SEL1L, KNTC1, PSMD12, DCLK1, CRISP2, KIF1C, DTL, TIMP4, NCKAP5, CDH13, IFT80, ARID5B, GRHL3, RSRC2, GSTCD, ETS1, SYNRG, C20orf96, OSBPL9, SPECC1, ARHGAP10, TOX3, WWP1, ATP8A1, SMIM26, LRIG3, ATP9B, SH3PXD2B, TBX15, AIG1, RORA, SEMA6D, SNTG1, EPHA2, PHF21A, DUSP14, RAC1, DOC2B, GSAP, TMIGD1, RGS4, ACAP2, INHBE, WDR25, PFDN2, SLC2A12, TPST2, DENND5A, PEX14, MAP3K5, GAB2, MYH14, ZNF496, CRYBA1, HACD4, EXD2, PIK3R1, NCOA2, SERGEF, MAN1C1, GLRX3, EIF2D, RASSF5, AKAP6, PTK2, CAT, GPD2, PTPRO, GNS, TRIM27, IL15RA, PCDH7, RDH12, LGALS7, LURAP1L, PHLDA1, NBEA, CD55, ZNF385D, CTDSPL, IL23R, TTC19, TMEM33, NLGN1, CALD1, ADAMTSL1, RDH11, EEFSEC, INPP5B, BMPER, SLX4IP, TMEM45B, CAPZB, DHFR, SOBP, MBOAT1, CLIP1, CADPS, PLEKHA5, TMEM156, DEK, TSEN15, SCG5, ACAD9, PRNP, PPP3R1, GREM1, MSH3, ABLIM1, AKAP10, CYP27A1, STARD13, PRDM14, NPAS2, FAM135A, PTPN14, GLIS3, PFN1, NSMAF, SNX29, PARM1, CALM2, RNF187, EPCIP, TMED8, TMEM117, BATF, DPY19L1, AP4S1, NFATC2, PALM2AKAP2, PPM1E, SLC39A8, MAML2, FSTL4, LOC102724877, INTS7, TRPM6, DPYD, NIT1, C6orf141, SLC45A2, DBN1, R3HDM2, GDF15, FGD6, RIC3, TMBIM6, TNRC18, PRKN, KLC1, MARCO, TRAF3IP2, MGAT5, DPF3, APP, MPP7, SPATA13, CNTN4, PARD3B, WWOX, LETMD1, RTN4RL2, TXNDC15, PGPEP1, RUNX2, TMOD2, DST, SLC2A13, AP4E1, SLC45A4, FBXO32, ANKS1B, PLCB1, RBM23, GALNT10, ARG2, ARHGAP32, TCF15, THADA, TRABD2A, COL22A1, ZNF664, CFAP70, PDE8A, HAPSTR1, CFAP61, ZNF24, LRRC49, TMEM260, RUNX1, GRAMD2A, NUP88, STK24, CAPN12, LY96, NHLH1, PHACTR4, CAPN13, CREB5, CASD1, EIF4EBP1, NEMP2, FBXO25, MREG, SGCD, CAST, SMYD3, AGTR1, HHLA2, NEDD4L, GOSR1, TBC1D31, DERL1, CREB3L1, MSR1, NRSN2, FBXL13, KMT2A, LPIN2, GNG7, SLC25A31, XPC, TXLNG, RUFY3, GUCY1A1, PYGB, RNF217, PGM3, RRAS2, SUGT1, MAGI2, ASB1, LTA4H, RBFOX1, ARL15, KHDRBS3, SH3BGR, SFXN5, GBE1, ISY1-RAB43, FAM241A, ALK, TRIB3, PSD3, SHOC2, ERN1, DNAJC6, FAM184A, GOLGA4, GABRR3, LONP2, SPCS3, ST6GALNAC5, ZBTB10, RAB2A, AVL9, SLC43A1, ZCCHC3, PPFIBP1, EPB41, PIGH, DNAH5, ELP3, CDC42BPA, AGBL4, PAX8, CCDC158, C12orf42, TRABD2B, MYCT1, LONRF2, NYAP2, PAPPA2, BEST1, ZCCHC17, ABR, MYO16, ABCA10, LRMDA, FZD6, VTI1B, KIRREL3, TMC1, MAGI1, BTBD9, BLMH, ZNF638, ICAM2, FOSL2, KSR1, MED27, INHBC, EXT1, ABCC12, HSDL1, ZFYVE16, CFAP58, CRNKL1, AXDND1, IMMP2L, ARHGEF2, DSCAML1, KCNH1, VTI1A, EDEM1, VNN2, MAF, ELOVL7, C10orf143, NRF1, PDLIM1, GPC5, BRD4, DYNC1I1, MEGF9, MKKS, LRPPRC, CCNY, ZMAT4, CACNA1D, FAM185A, SOX12, TTC39C, DRC10, CCDC88C, SOX5, XBP1, APTX, ASB5, DAAM1, PCGF5, TCP11L2, SDHAF4, MERTK, XPO5, CSNK2A1, MAML3, UMODL1, PIGL, SYT9, TMCO6, TMSB10, PKM, PHLDB2, CASK, BTG1, MAPRE3, MYO10, DYNC1LI2, DTD1, UBE2R2, HNRNPL, ENO3, RAB3GAP1, DEFB126, ANK1, OPA1, RAD51B, CCDC93, SLC11A2, AFDN, CPD, PLCXD2, ELOVL6, RPAIN, CCDC9, NTMT2, IGFBP2, DENND10, VPS37B, NFIL3, DTWD2, PIP4P2, GCNT3, FTO, NPHS2, WDFY2, CHRNA9, NR6A1, KIF13B, MBNL2, PPARGC1A, CHL1, IL6ST, SIPA1L2, WARS1, ROBO2, BAALC, SPAG7, PTPN3, SPIRE1, GLI1, BTBD8, PLCXD3, SEC24D, AFF3, SCN7A, KCND2, LY86, SYNPR, TRRAP, ECE1, MAST4, MAP4, STC2, PAK3, ADAMTS18, PRKAR1A, SGMS1, RHCE, CCDC30, LONP1, HSPA4L, GIGYF2
